Paper: PMC3234305
Source: Rummagene, which extracts columns of genes from supplementary tables. Genes are given as human symbols even where the study used another organism, and not in the table's order.

Column: 1471-2105-12-423.nxml--Unnamed_1
Caption: Table **4**  Lists of differentially expressed peptides in HCC and normal sampleGene NameAKR1B10ALBECHDC3EEF1A2EEF2ENO1FGGFN1FTCDGAPDHHBDHMOX1HRSP12HSPA5HSPA9HSPD1NME1P4HBPRDX6TKTVCPVIMEEF1DHBBACTN1ATP5BHMGCS2ATP5A1IDH1EPPK1FGBFLNBXRCC5AP1B1PLECSDHAF2TUBA4ATYMPUGP2TUBBTPIUnknownA2MACTA2ALDH2ALDH6A1ALDOBASLASS1BHMTC5orf33CATETFACPS1CYP3A7DCIECHS1EIF5FBP1FHFLNAHPDKRT8PBLDPDIA4PEBP1PHBSELENBP1SORBS1SORDSTIP1TPI1TXNDC5Vκ3ADH1AADH4COL6A2RPS27AEMILIN1MYH9ALDH1A1ANXA6GLUD1IDH2HIST4H4RRBP1ARG1CALM1HAAOACY1ALDH4A1COL14A1DCTN2EEF1B2GRHPRHSD17B10PCBD1PDIA6PTGR1TFunknownHBA1HNRNPCPGK1ACTBGSTA1FABP1CES1LGALS7/LGALS7BMDH2PSMA2AKR1A1ATP5HIGKCRPS7
Genes (109): HSPA9, TPI1, ECHS1, HSPD1, COL6A2, NME1, VCP, CAT, ASL, TUBB, SORD, CPS1, GSTA1, ACTB, HSPA5, SORBS1, TUBA4A, FLNB, KRT8, ECI1, HBD, H4C16, ALDH4A1, SELENBP1, PGK1, FN1, FBP1, PDIA4, FTCD, UGP2, BHMT, RRBP1, EMILIN1, FLNA, ACTN1, MDH2, ALDOB, PDIA6, COL14A1, PLEC, PTGR1, EEF1B2, MYH9, TYMP, GAPDH, ATP5F1B, IDH2, SDHAF2, PHB1, EEF1D, HBB, PSMA2, RPS7, ARG1, VIM, DCTN2, FGG, PEBP1, EEF2, PCBD1, ATP5F1A, EEF1A2, RIDA, IDH1, ASS1, CES1, HSD17B10, AKR1A1, AP1B1, ENO1, ETFA, HMGCS2, ANXA6, ADH1A, GLUD1, ALB, RPS27A, EIF5, FH, TXNDC5, FABP1, ACTA2, HNRNPC, HPD, PBLD, A2M, ALDH2, PRDX6, HBA1, HMOX1, STIP1, AKR1B10, ACY1, ATP5PD, CYP3A7, XRCC5, ALDH6A1, CALM1, GRHPR, P4HB, TF, ALDH1A1, HAAO, ECHDC3, EPPK1, FGB, TKT, ADH4, NADK2

Column: 1471-2105-12-423-S1.XLS-HCC_Q-FISH-Unnamed_2
Caption: counting analysis by SEQUEST. The full list of peptides is given in Additional file **1**  Additional file 1Lists for identified peptides reported in the literature. In order to compare the performance of Q-FISH with the spectral counting method by SEQUEST, we used the human liver data and validated the results through literature search. For the human liver data, Q-FISH provided 1571 differentially expressed clusters for HCC sample and 1556 for normal sample, among which 57 and 99 clusters were identified by SEQUEST in HCC and normal samples, respectively. On the other hand, SEQUEST provided 93 and 145 peptides for HCC and normal tissue samples, respectively  Click here for file
Genes (32): FN1, RPS7, HBD, PRDX6, HNRNPA2B1, RIDA, ACTN4, ALB, FTCD, HSPD1, ENO1, TKT, HMGCS2, ATP5F1A, TPI1, AKR1B10, FLNB, HBB, NME1, SERPINA1, IDH1, HNRNPC, HSPA5, HSPA9, TUBA1A, UGP2, FGG, ACTB, FGB, TUBB, EEF1A2, P4HB

Column: 1471-2105-12-423-S1.XLS-Normal_Q-FISH-Unnamed_2
Genes (43): COL6A2, KRT8, ETFA, EIF5, MYH9, GSTA1, CYP3A7, ATP5PD, RPS27A, ADH1B, ALDH1A1, HBA1, ECI1, FLNB, PTGR1, COL6A3, STIP1, HBB, H4C16, TF, ALDOB, CALM1, ALB, EMILIN1, A2M, FH, PDIA6, PRDX6, CAT, FLNA, TXNDC5, ECHS1, UGP2, AKR1A1, IDH2, FGG, ALDH6A1, PEBP1, HSPA5, CPS1, MDH2, P4HB, ARG1

Column: 1471-2105-12-423-S1.XLS-HCC_SEQ-Unnamed_2
Genes (64): PSMC4, CCT6A, HNRNPA3, CCT2, HNRNPA1, CFL2, IDH1, RAB11B, ARF1, HSPA1A, BTF3, ALDH4A1, DNM1L, PEA15, MYH9, PDCD6IP, UGDH, IGF2BP3, SFPQ, HSP90B1, GMPS, HSD17B10, GDI1, EEF2, PKM, LGALS1, VDAC1, LDHA, PPP1CC, CPS1, VDAC2, PFDN5, ALB, HNRNPA2B1, LGALS7, CAP1, HADH, CPOX, EEF1G, AKR1C3, FLNB, APOE, TUBA1A, GSTM3, FGA, IPO5, S100A11, ACAA1, HSPD1, ACTB, FERMT2, GSN, RPLP0, A2M, RPS3, P4HB, PSME1, FKBP4, ERP29, MCM4, KRT18, TGM2, SELENBP1, ITGB1

Column: 1471-2105-12-423-S1.XLS-Normal_SEQ-Unnamed_2
Genes (74): EMILIN1, ADH1B, HADHA, GLDC, GLUD1, SHMT1, ATP5F1B, EPHX2, ACSM2B, UGP2, HYOU1, ATP5PF, C3, EPHX1, ALDOB, C4A, MTTP, ASS1, PCMT1, CTSD, CAVIN1, PSMB10, ALDH1L1, BHMT2, DDAH2, CRYZ, ETFA, SULT1A1, COL14A1, ACAT1, FASN, HPD, ECHS1, FBP1, GRHPR, SUCLG2, SCLY, ERP29, SLC25A13, FTCD, ANXA6, APOA1, SARDH, CFL2, GOT1, SPTBN1, PAH, UGT2B10, GATM, PDIA3, TLN1, MDH2, PRDX2, ADH6, HSPB1, ATP5PO, DDAH1, C1QBP, COL6A1, HMGCS2, TPI1, AGXT, ADH4, PPA1, PEBP1, ACAA1, CAT, CPS1, CLYBL, HBB, DMGDH, SPTAN1, LUM, CYB5A

Column: 1471-2105-12-423-S1.XLS-HCC_Both-Unnamed_2
Genes (19): SDHAF2, ECHDC3, EEF2, LGALS7, GAPDH, EEF1D, VIM, ATP5F1B, TUBA1A, XRCC5, ATP5F1A, PGK1, CES1, HMOX1, VCP, TYMP, AP1B1, FABP1, PLEC

Column: 1471-2105-12-423-S1.XLS-Normal_Both-Unnamed_2
Genes (43): HBA1, ADH4, SORD, RRBP1, TPI1, DCTN2, HSD17B10, FBP1, CALM1, ALDH4A1, CPS1, CAT, ALDOB, ACY1, GRHPR, MYH9, ACTA2, UGP2, ETFA, ALDH2, PSMA2, ATP5F1B, SORBS1, PHB1, PCBD1, SELENBP1, PTGR1, ANXA6, HPD, NADK2, PBLD, BHMT, FH, COL6A3, TF, EEF1B2, ALDH6A1, ASS1, ASL, COL14A1, HAAO, GLUD1, PDIA4
